Gene lists read by software from the paper's tables and supplementary files (Rummagene). Names were converted to human gene symbols, whatever the organism studied; row order is not kept.

Genes (16): HSPH1 HDAC7 JAK3 FGFR1 BRAF JAK2 TP53 HDAC1 HDAC2 JAK1 HDAC6 STAT3 PIK3CA KRAS HDAC9 PTEN
Column: 13046_2024_3106_MOESM2_ESM.pdf-0-Gene_targets_commonly_screened

Paper: PMC11238352
